Gene lists read by software from the paper's tables and supplementary files (Rummagene). Names were converted to human gene symbols, whatever the organism studied; row order is not kept.

Genes (13): ATR BLM BUB1B CHEK2 ERCC3 FANCF MSH2 MSH6 MUTYH NF1 PMS2 SBDS SUFU
Column: 41525_2025_Article_526.nxml-Table_1-Gene

Genes (169): ABCB11 ACD AIP ALK APC ATM ATR BAP1 BARD1 BLM BMPR1A BRAF BRCA1 BRCA2 BRIP1 BUB1B CBL CDC73 CDH1 CDK12 CDK4 CDKN1B CDKN2A CEBPA CEP57 CHEK1 CHEK2 COL7A1 CTC1 CTNNA1 CYLD DDB2 DDX41 DICER1 DIS3L2 DKC1 DOCK8 DROSHA EGFR ELANE ENG EPCAM ERCC1 ERCC2 ERCC3 ERCC4 ERCC5 EXT1 EXT2 FAH FANCA FANCB FANCC FANCD2 FANCE FANCF FANCG FANCI FANCL FANCM FH FLCN GATA2 GBA1 GJB2 GREM1 HERC2 HFE HMBS HRAS ITK KIT KRAS LZTR1 MAP2K1 MAP2K2 MAX MEN1 MET MITF MLH1 MLH3 MPL MRE11 MSH2 MSH3 MSH6 MTAP MUTYH NBN NF1 NF2 NOP10 NRAS NTHL1 PALB2 PARN PDGFRA PHOX2B PMS2 POLD1 POLE POLH POT1 PPP1CB PPP2R2A PRDM9 PRF1 PRKAR1A PRSS1 PTCH1 PTCH2 PTEN PTPN11 PTPRJ RABL3 RAD50 RAD51B RAD51C RAD51D RAD54L RAF1 RB1 RECQL RECQL4 RET RHBDF2 RINT1 RIT1 RNF43 RTEL1 RUNX1 SBDS SDHA SDHAF2 SDHB SDHC SDHD SH2B3 SHOC2 SLC25A13 SLX4 SMAD4 SMARCA4 SMARCB1 SMARCE1 SOS1 SOS2 SPRED1 STK11 SUFU TERF2 TERT TGFBR1 TINF2 TMEM127 TP53 TRIM37 TSC1 TSC2 UROD VHL WAS WRAP53 WRN WT1 XPA XPC XRCC2
Column: 41525_2025_526_MOESM2_ESM.xlsx-Sup_Data_1_Gene_panel-gene

Paper: PMC12575641
